Gene lists read by software from the paper's tables and supplementary files (Rummagene). Names were converted to human gene symbols, whatever the organism studied; row order is not kept.

Genes (1912): LYPD6B, OCLN, DCLK1, ZSWIM3, CACHD1, NEBL, MBOAT1, NF2, PEPD, LRRK1, CDA, ANKRD39, HSD17B7, ADAMTS16, IPO11, CATSPERD, RASA3, PPME1, N4BP2, LDLRAD3, ICAM1, NUP50, CLNK, AK8, RNF149, HSD17B3, PLAT, DCAF6, SPINT2, ERCC6L2, SOX6, CAP2, KCNK2, FLT3, ZNF423, TIAM1, MRPS35, NOS1, MARVELD3, RABGAP1L, DCP1B, SPAG16, AHNAK, IFI44L, PPFIBP2, TJP2, ZNF704, PALM2AKAP2, TMSB15B, ERBB2, DLC1, TRPC4, BTBD9, ZNF428, PLEKHM2, PIAS4, LHFPL4, CLTCL1, ANO2, ARID1B, PREX2, COL4A2, MAP3K19, EFCAB13, CTNNA3, ERC2, PDE4D, SLC7A11, COL4A4, PHF14, VPS26A, PLOD1, ENO1, MYO10, HPD, NUSAP1, SLC3A2, PTPRN2, RBBP8, UVRAG, COMT, PEX14, BCL2L13, RBFOX2, SH3D19, SMOC2, NDUFS6, VEGFD, STAM, ALK, C12orf42, SP1, C19orf38, TJP1, SPTLC2, FRY, ASCC1, NUP188, TSC2, LSM2, TRPM3, SP140, NPEPPS, USP37, CYP51A1, ACOX1, ARHGAP44, CAB39L, ATP10D, WAPL, NR2C1, FOXN3, RELB, KIF14, CCND3, MON1A, RAB6A, PSMA5, TRPV1, NOP14, SLC27A4, QTMAN, SPATA17, MYOCD, MICAL3, ARHGEF2, CAMK2D, PDLIM7, TFDP2, FBXL19, SGK1, WNK1, ASIC2, KIF25, AKAP6, TUSC3, AP5M1, BEAN1, PCNT, BIN2, RNF170, MDN1, SLC25A23, ELAVL1, NDST3, CAPZA2, ZFYVE28, KLHL3, RIMS2, KCNE2, BCO1, PLCB1, FBXO34, MAML3, COL13A1, CACNA2D1, NTN4, ACTG2, MTPAP, LAMB1, BHMT, DOK6, SOCS5, TRIM54, GRIK2, PCDH15, ELP5, ARHGAP19, AUH, RORA, LMTK1, RGS12, MROH9, CCDC110, DHTKD1, MAP3K20, ABCA3, CAMK4, NALCN, VWA3B, AFF3, SOAT1, TGS1, CAMTA1, SORCS3, SCAPER, DHCR24, MSRB3, MICOS10, PDCL2, ATP6V0A1, CBL, DOCK8, THRAP3, EEPD1, CCDC126, OR2L13, EYA4, PDZRN4, APLF, ANKRD22, TRMO, PKIB, CHCHD6, ZFAT, ZRANB3, CELF4, SRCIN1, RBM25, CHRM2, BAZ2B, SLC16A2, TBL1XR1, TET1, ZFYVE19, SMYD3, CDC14A, ZBED8L, WWOX, APBB2, GPC5, NRP1, PHACTR4, SHANK3, EDA, ZBTB4, RPSA2, ANAPC7, EPC2, FPGT-TNNI3K, ENOX1, ZC3H12C, TFDP1, STMN1, WDR25, PIK3C2G, ZNF3, EPHB1, PDE4B, PELI1, FMC1-LUC7L2, MAN2A1, RYR2, COPB1, HS3ST4, GNG4, ANK3, PGS1, MTG1, PHKA2, HK3, ANTXR2, COL14A1, WDR64, IRAG1, AHCYL2, ADGRV1, TGFB1, DIAPH3, ZNF692, CENPS-CORT, RBM6, MAGI2, URI1, SRP68, PDE1A, CFDP1, SACK1B, PIGN, LRRK2, INPP1, PATJ, BRWD1, AUTS2, BICD1, DPP3, ATP11A, NPFFR2, DCAF12, FBXL20, SLCO2B1, CASP10, FRK, MIER2, GRAMD4, LPIN1, LATS2, MAGI1, MECOM, FAM81B, SPTBN1, CNNM4, PPFIA4, SLC39A8, MTCL1, TMEM131L, CERS4, XYLB, ANO9, SSH2, LRGUK, NCKAP5, MDGA2, SMG1, MEGF11, SUGP1, HDHD2, LRRIQ1, GRM5, TADA1, IL6ST, LAMP1, ZNF737, MYH9, FUT6, EPB41L2, CTNNBL1, ADAMTS17, MYO9B, ASB17, PCLO, DPY19L3, GOLGA4, ZDHHC5, EPHA2, FBXO8, PPP2R5C, CDK11B, AK5, G3BP1, SGMS1, ZNF471, MED12L, FBXO31, OSBPL11, CDKL3, PLAUR, ARB2A, SIK3, SNTG2, EED, BMP5, DOCK2, CNBD1, BTLA, SCAI, NPAS3, SYT9, PRKCE, EPSTI1, ENPP3, FAM184A, GRIP1, LSG1, NSMCE2, SQLE, KMT2C, TPD52L2, TMEM131, CTNND2, GRK5, FRAS1, ANKRD27, NXNL2, CASD1, ATP6V1E1, MBD2, ANXA3, ADCY5, RNFT2, ITGB5, RPS6KC1, PJA2, TMTC1, CLEC16A, PRKCQ, KDM2B, ESCO1, EPB41L3, ZNF28, FBXO33, PLXNA4, DNAH9, URB1, SETDB2, SLC25A46, KLHL27, ART3, MTOR, BMERB1, ARSD, NUMB, EPB41, LURAP1, UNKL, DYSF, CACNG3, TGFBRAP1, N4BP1, MACROD2, ENTREP2, RTN3, RAP1A, SFXN2, BAG6, HNRNPM, CFAP90, GAS7, UST, SH3RF1, IQGAP2, TAFA4, MTMR2, IQSEC3, PSD3, BCAT1, GCC2, PDE8B, FRG1, LONRF3, TRAPPC3L, JAK1, KCTD10, KIAA1671, RYR3, ITFG2, SAMD3, PRR14L, MED15, PRMT3, PRSS3, UBE2L3, CAPN7, SPECC1, EMC7, LRRC69, NXPH1, STK33, GALNT10, TNS3, SMAD9, CD163, EFCAB3, SEC22A, DPP10, RACGAP1, LUC7L, F13A1, UBE2E3, DNAJC5B, DNAI1, AGBL4, MUTYH, RBKS, ALDH1L2, AGK, MLXIP, MAP3K9, AMMECR1L, DHX40, BBS5, PRKCI, ZC3HAV1, LUZP2, PACS1, SLIT2, NPR3, CHN1, EPHA7, NAE1, CFAP74, RAD52, GARRE1, STXBP4, DNAAF9, PELI2, MGAT4A, PHACTR1, BLOC1S5, TCF25, XPR1, PCSK5, ATAD2, VCAN, TYW1, GIT2, GLIS3, CNTNAP2, FREM2, SYN3, BBOF1, KCND2, WDR41, NLRP12, KCNH1, ANO5, ZSWIM7, CALR3, SCNN1A, ARID4A, BCL2L1, MCTP1, ADARB2, AGTPBP1, ARHGAP31, INSYN2B, TBC1D12, ARHGAP15, DEAF1, SLC44A3, WDR7, RETREG1, HECTD4, FBXL13, NAV2, NRXN1, KDELR3, TACR1, SNRNP70, FMN1, CSMD1, VPS26C, PRKCB, VPS35L, CPED1, PPP2R2B, HNF4G, MIA2, SOX5, NRCAM, ZNF18, STYXL1, FBXO40, SPAG5, DOCK1, SVIL, CDHR3, HSD17B12, TRPC1, ROCK2, LSM14A, MOSPD2, GEMIN5, KANK1, ALG3, LRRC8D, PRR5L, SPIRE2, IGF2R, IFT38, DACH2, SLC6A9, SF3B1, MLH3, UNC13A, SNX1, SLC27A6, POU2F1, RGS17, FKBP15, RASGRP3, GOLGA1, HLA-DQB1, ZNF227, CPT1A, TMEM220, SYNE2, KCNB2, LIMA1, MEI1, TWSG1, ATP5MC2, PHLPP1, SWAP70, CENPI, HRH1, TPST2, NCK2, SGPL1, DEPDC5, GALNT8, ATP8A2, FHL5, TTC7B, IQCJ-SCHIP1, USP25, PAIP1, TRIM5, NEK7, FAM133B, ILRUN, POU6F2, BPIFC, SENP7, MOGAT1, ANKRD55, NCEH1, PSMA1, ATXN2, DNAH14, NOS1AP, PTPN13, FTO, ARHGAP32, VMAC, SLC35F2, SLC28A1, TTC19, SLC9A9, CAPN2, ALDH1A1, TEDC2, CCDC138, ALDH18A1, WDR70, SCML2, PTPRK, LAMA2, EXOC4, RNF220, SLC35E2B, MCHR2, SPECC1L, HDAC9, NOX4, PTPRA, MRPL22, NCOA3, CD2AP, RUNDC3B, KIF6, TMPRSS11F, KLHL1, FARSB, SLC12A8, USH2A, SEC31A, WDSUB1, DOCK10, RIGI, WNT8B, TENM2, CNTN5, PPA2, FUT9, ATAD2B, TOP3A, OPHN1, FAM222B, ACVR2A, TEKT1, TECRL, PARD3, MYLK, LRRFIP1, MORF4L1, GNG7, JARID2, RASGEF1C, ITSN1, CENPP, DDC, AP3M1, ZNF793, ODAD4, TARS2, TXNRD1, CPVL, MYO5B, TANK, AREL1, ANO3, ZSWIM6, LIPH, PHF2, TSPAN11, MEAK7, GSTCD, DRAXIN, ADAP1, CATSPERB, FLYWCH2, FIG4, FHIT, ANKH, TDO2, DGKH, KIF15, VGLL4, TMEM51, TES, GRIK5, PADI4, VPS35, PRKCSH, PIK3AP1, MYO1D, PRKX, GABBR2, IRGQ, PCNX4, MTNAP1, PKD1L1, TUT1, ATP9B, HLCS, TTLL4, TMEM41B, OCA2, RPN1, BCAR3, PIBF1, ATF1, KIF13A, CRYZL1, CPNE8, COL8A1, NSRP1, FRMD5, UTS2B, COG5, RALA, ZNF331, CUBN, GRIK1, PBLD, MAGI3, C9orf40, RFX4, SNAP29, ZNF83, AVEN, TSBP1, KIF16B, CDC26, SIM1, PSMD1, AAK1, OSBPL10, ARHGEF28, NADK, HSPA14, TMEM232, GHR, CRTC1, SAMD4B, PCNX1, TBC1D10B, EIF4G3, RAI14, EPHA3, SPTBN4, ADGRL3, RILPL2, FAM149A, ELOF1, TTL, ERAP1, GLCCI1, DAPP1, USP47, IL16, KLF7, CLYBL, NUP214, CFAP96, SLC7A7, CMSS1, CPSF4L, PSMD9, TRPC5, RAB27A, OPA1, BORCS5, CUEDC1, NSDHL, APOLD1, TMPRSS12, SPPL3, ITGA9, CEP44, ARRDC5, YPEL2, ANKRD29, RGSL1, PTPN11, COP1, PICALM, UNC5A, TRPS1, ASCC3, CD109, FAF1, SLC1A2, PNKD, PXN, ATP6V0A2, ANKRD13A, SCG3, EVI5, JADE3, SCN5A, SF3A3, FBLN1, BNC2, NELL2, BCAS3, PSPC1, GPRC5B, ME3, GOLGA3, MOB2, CCDC117, CDC50A, ABI1, LARGE1, COMMD10, ABL1, DISP1, SS18L1, ALPK3, CSNK1A1, F13B, PEX5L, ZNF277, GINS1, PLEKHM3, SLC17A5, CTTNBP2, KDM4C, PPP1R12A, CDK11A, HACL1, RNF17, SMAGP, PON3, SLCO1B3, RBFOX1, GPC4, NUP210L, ERC1, HEXB, PGR, KIAA1549, PCNX2, PDE11A, PTPRB, CBLB, CHIC1, CBX1, ZKSCAN8, NTM, PLD1, MSH3, KITLG, SEMA3C, NDST4, SCLT1, ITGA6, EPB41L4A, GRM3, MAN1C1, LDLR, LEPR, SNX30, LIN52, ADORA3, SLC4A4, CCBE1, RSRC1, EML6, TASP1, APBB1IP, DACT3, ZFP91, LRBA, NEK9, DROSHA, AGPS, CD52, TPST1, EYS, PPM1A, SETD2, TENM1, DRC2, C9orf85, TMEM117, ATXN3, ZNF804B, EXOC6, RNF214, HROB, FAM135B, GPC3, GALNT17, SRRM3, CHRM1, SNX9, VWF, CFAP44, COL9A1, TTC17, C19orf18, PRAM1, FUBP3, CFAP263, ABCB8, KALRN, ZBTB20, TSPAN15, RCBTB1, PHAX, KCNJ6, SLC9B2, TBC1D8, PADI6, TMED10, SLC26A3, ZC3HAV1L, TANC1, SFI1, PRKCA, ARHGAP42, DLGAP1, RGS7, IL31RA, SUCLG2, GUCY1A1, TCF12, PALLD, ZBED4, SPTAN1, BMAL2, ADAMTSL3, DLG5, MUSK, CDC123, CCDC6, WWP2, MAMDC2, KAT2B, PTPRS, CFAP418, MBD3, PRXL2C, RCAN2, ZSCAN4, ACBD6, SEMA3D, LDAF1, EXT1, ADGRG7, SIN3B, SPINK14, THRB, MAP3K3, GANAB, NOCT, STRN3, GCNT2, NECAB1, FAM227B, GPR161, CCDC102B, MRPS18C, RTL4, CYP27C1, MGAM, INVS, EIF3B, GFOD1, STK38L, NWD2, PARD3B, ARL15, NDRG3, AADAC, ACAP2, IARS2, ARSB, TNFRSF10D, PPARA, NBAS, ATP6V0E1, EPHA6, CLTC, KIF24, SPATA6L, ZNF236, ADGRB3, OLA1, GDPD4, CDK17, ABCG2, DNER, CCPG1, PRKG1, ASF1B, EHD4, C12orf75, NRXN3, ZNF345, CCKAR, NLRP7, SPATA16, BHLHE40, IL1RAPL1, FRMPD1, CDK19, NPHP4, KLRG2, AP3B1, WDR47, GGT5, MYO1F, RAF1, CRYBB1, GALK2, ANO4, RPS6KA2, USP6NL, NLGN1, SEL1L2, FARS2, MAEA, PWWP2A, P4HA1, LINGO2, AKAP3, MIDEAS, MARCHF2, PDE2A, GRID2, FCSK, NPFFR1, CCDC180, SETD3, FCRL2, FANCE, FSTL4, EIF2S1, CNOT1, EFCAB5, ANK2, ESRRG, MGAT5, SMARCC1, ARHGAP26, TMEM71, PP2D1, IP6K2, XDH, PDE8A, SLCO3A1, NFIC, JPH3, NMNAT1, PCDH7, KHDRBS2, RESP18, PLN, ABCC2, IL17RD, REPS1, SUPV3L1, SLC25A13, CYRIB, EDAR, ZNF430, NUP160, TSPAN4, CDH7, INPP4B, GLIPR1L2, ANKRD16, DAB1, ERMP1, LRRTM3, RHOA, EBI3, BASP1, STON2, GRM8, RAB11FIP4, ADAMTS12, GABPB2, SCAMP4, MYT1L, ZNF146, VRK3, FNDC3B, SLC38A7, DHRS13, GANC, LIN7A, HIRA, TCF4, GIPR, NUP43, MEOX2, GRM1, ARHGEF38, KCNIP4, ATRX, USP42, FCAR, RERE, AKAP13, SEMA6D, CHST9, FBXW2, EAPP, DENND10, PCDHGA1, TMX1, TG, BCL2, EFEMP1, PLXDC2, PCSK6, MED11, PTBP2, PKN2, KIF2A, ADRA1B, GARNL3, PDLIM5, UNC79, VPS13C, XIAP, TRNAU1AP, CCDC170, UBE2E2, CNTN3, DNMT1, DPP6, SIPA1L2, KCNK13, RNF38, ANKRD33B, ARHGDIB, PLAA, ZNF667, UGT8, UPF2, MAP4K3, PCDHGC3, GRM7, MBNL1, LSMEM2, PDS5B, ASXL1, PCGF6, MXI1, CUX2, LRP2, SLC23A1, RSL1D1, KCNG4, MAP3K12, ZDHHC14, TLN2, HADHB, C9, MPND, MIPOL1, BMPR1B, SNX29, TBC1D22A, FMNL2, PNPLA3, ZFP69, LYPLAL1, SKAP1, DMD, PLPP1, LIN54, ZNF160, PTPN23, STON1, ZMYM2, TPO, NDUFA9, FAM163A, ZNF33B, NEMF, PPP1R13B, CARS2, ATF3, RPS6KB1, PRIMPOL, DDX52, SLC25A16, HMG20A, DENND5A, PTPRH, ELP4, SH2D4B, EPS15L1, RPS6KA5, RYR1, LRRC39, SULF2, PRPH2, SPAST, OR8U8, SYT1, SEC23A, MEIOB, CLPB, IL1RAPL2, AHCY, CLIP2, MBP, HS3ST2, NRG3, ENTREP1, STX8, GAP43, MECP2, RNF213, ZNF862, ZNF280B, MARF1, WDFY1, SPATA12, RTN1, SMU1, NAALADL2, BABAM2, EIF2D, PARVA, OSCP1, MLIP, THSD7B, TXNL4B, SPATA9, TRRAP, UNK, PDGFD, AGAP1, AFG1L, TRPM7, MNAT1, CYSTM1, FCGBP, TIAL1, PSMD11, DGKG, FGF14, UCK2, UMODL1, COL24A1, ADAM19, METTL16, FSTL5, KIF13B, LARS2, DESI1, TMEM135, TMEM63B, CRYZ, CRLF1, ZNF34, FRMD8, PRIM2, LNX1, CENPU, LMO7, PPP6C, NPLOC4, ZNF684, BIRC6, PHACTR2, ZFPM2, CADM2, ATP1A3, SV2C, CPLX4, DDHD2, STAG3, TEX11, ARIH1, RTN4IP1, HAUS4, ETFB, HIVEP3, RCAN3, XKR4, SERPINF2, GDE1, ATF6, SOS1, FRRS1, ZC3H11A, MGAT4C, SYTL3, CLCN3, SLC9C1, PPP3CA, PRKN, CAP1, PEBP4, ERP44, IFT20, LRRC4C, HEXA, MMS22L, RFX3, MRC2, LRP1B, POLB, ERICH6, MTMR3, PRR16, SLC35F1, RASAL2, ELMO1, TCF20, DDX50, NFRKB, ZC3H7A, HCK, ZC3HC1, CNTN1, GCNT1, RELN, FOXK1, DTD1, ZNF248, GTPBP3, UNC5C, ERBB4, KLRF2, ASH1L, AMPH, F5, CBFA2T2, FAM168A, DENND2B, MASP1, EPHA10, UQCRH, POLR3B, HS6ST1, KIF26B, RNF180, RXFP1, PRDM6, ZNF124, ACSM3, MOB4, WDR88, BCAS1, RMP64, DGKB, PGRMC2, JAK2, GALNT7, TDRD5, CDH4, FAM135A, PHYKPL, RUFY3, TANGO6, WDR59, HIPK2, CORO2A, SEC23B, TSNAXIP1, TMEM132C, RIMS1, EFHC2, ARHGAP24, OPTN, NEGR1, LTBP1, SAMD4A, NAV3, ARMH3, ZNF568, KIAA1217, CAMK1D, CFAP184, PTCHD4, ATP5MJ, CCSER1, IFT57, KIAA1549L, MRPS23, ADGRL4, CHD9, SASS6, PRUNE1, ADAT1, SGCZ, PDE7B, FGGY, ANKFN1, TMEM178B, TMC1, COMMD7, COL17A1, SUZ12, MON1B, SGSM1, DCAF1, RNF41, VKORC1L1, CACNA1B, CDIP1, ADCY4, ARFGAP3, GPHN, GNPTAB, LRP1, CHTF8, SVEP1, SUGCT, TATDN1, TOX, AXDND1, NXN, SYNPR, STAG1, CDH12, TMEFF2, C2orf80, IGSF21, INTS2, RPGRIP1, CDC42BPA, CYTIP, TLCD2, PLEKHA4, ZNF804A, ZNF778, CADPS2, ZNF675, NLRP1, DPF1, PDE4DIP, ARAP2, ZNF566, APP, WDR45B, C17orf58, TRAPPC9, LRRC74A, GALNT13, SLC41A2, ADIPOQ, SUPT3H, CCDC88A, CLOCK, UBE4B, ZNF48, ALMS1, NAPB, DBX2, NUMBL, PLEKHA6, LAPTM4B, SEL1L3, PSPH, RNF10, EP300, ANKS1A, SLC1A4, SDK2, FLOT1, DGKD, REEP3, GPR158, DSCAM, CNOT2, KCNH7, DOCK9, BAGE5, KATNIP, SLIT3, BRCA2, MYO16, KIAA1191, EVC2, KCNQ1, EML5, AHSA1, TSHZ2, HCN1, USP29, CCDC148, MCF2L2, DOCK3, PPP6R2, TTLL1, ZNF609, BTNL8, UTP4, SLC10A7, LRRC9, GPC6, ST3GAL3, DTNA, STPG4, RAB5C, RAB1A, ACAA2, TSPAN5, CFAP210, SREBF1, GOLM1, SRP54, RPA2, SAMD12, DTWD2, ZNF827, TRAF2, ASAP1, SULF1, WDR72, AOPEP, DDRGK1, AGAP3, CLEC1A, PLD5, CEP170, LRCH3, RAPGEF6, DMRT1, RAD17, WDR31, HIBCH, XRCC1, SNW1, FBRSL1, FMN2, DIP2B, MAPK8IP1, CYBRD1, SENP5, TMLHE, TXNDC16, FAT3, SLC30A9, TNRC6B, SYNRG, PACSIN3, PHTF2, NUP155, IQCK, SLC24A2, CDH23, FGFR1OP2, BIN3, ACOXL, ESF1, SEC14L1, ALDH9A1, ANXA4, FNDC3A, CALCR, CCDC171, METTL21A, USP20, TTC8, MOXD1, DDX4, ANGEL1, ZNF143, THAP12, CD247, MS4A13, KCNAB1, CSMD2, CRPPA, SAR1B, RALGAPB, MCC, CDYL2, COLGALT2, FAM216A, IP6K1, THOC2, MPPED1, RWDD1, DCC, TP63, KHDC1, GATC, CDKAL1, PTPRD, ZC3H7B, ANKRD26, PRKAR2A, UNC13C, CD276, PARL, YPEL1, ATRNL1, EZR, LTV1, SH3PXD2B, CDK13, ZNF665, PTAFR, C8orf34, CNTNAP5, UQCC1, HLA-DQB2, CDH13, RBMS3, ITPR2, ABCG8, CCDC125, ADAMTSL1, BPTF, KLHL11, INPP5A, CLEC9A, MCF2, USP7, PCCA, TTN, TOPAZ1, PDS5A, MAST2, HEMGN, ADCY2, SPIRE1, UGT2A2, FBXO47, TUBB4A, CTNNA2, TMIGD1, CFAP20DC, FGF12, PGAM5, SIRPB1, CCDC34, SSU72, PHYH, NUCB2, P3H2, CANX, ABTB2, NKAIN2, CC2D2B, NCOA7, WDPCP, DENND2C, SLC24A3, MICB, RABL3, NLRP8, ALDH7A1, STRADA, GAREM1, TCERG1L, CERCAM, DENND4C, ATE1, NCOA6, RNF103-CHMP3, BOD1, LAMB4, DENND5B, SLC13A4, PXT1, SLC8A1, GRIA4, NTRK2, GSK3B, SEMA5A, CEMIP, PPP1R9A, EPHA5, MGST1, DYNC2H1, OSBPL8, FAAP100, ITGA7, ZCCHC17, TNKS, KIAA0513, TTC13, IMMP2L, ETS1, TBX18, ZNF721, GALNTL6, DOCK4, UBE2N, SLC35F3, MERTK, ST6GALNAC3, STARD9, NOL4, ALDH8A1, ARRB1, PAK5, SYCP2L, FCHO2, ZSCAN31, WDR49, COL5A2, SPMIP3, PLCL1, NAA60, KCNH5, CNNM2, NRBF2, KSR2, MAST4, TRIM2, ATXN1, GATAD2B, MACF1, EXD1, NRF1, STAT4, GNB1, SNED1, HIVEP1, SACK1F, DNAH10, TOMM7, AFG2A, MELTF, CMTM4, EEF1AKMT2, TRIO, RBL1, TSLIG3B, PRUNE2, STAT2, IL40, PLCD4, NEDD4, SIRT3, RALYL, IKZF3, TTC28, RADIL, IPCEF1, PPP2CB, KCNMA1, SLC35F4, SEMA3E, TLE2, MYOZ2, TERF2, NRIP2, NBEA, ANAPC16, STK31, ANO6, SLC25A12, MYH11, RAD21L1, LRCOL1, RAB2A, BCOR, TRDN, CUL4A, MYO5A, GABRG3, ACBD5, SLC44A1, ALS2, FGF2, LPP, TMEM45A, CHODL, NDUFA5, NKAIN3, GPR156, NCALD, ELMOD3, DSC1, BBS9, PHYHIPL, SCFD2, PPEF2, DLG2, MSH4, ZC3H8, GALNT11, SS18, LIN9, GLE1, LRCH1, PARP14, WT1, ANXA2, CWC27, GNRH1, SMG6, CNTN4, ATP5PB, PTPRG, TTLL3, PTPRT, ABCC9, SLC11A1, ZNF415, PTPN9, CELF5, XYLT1, AIDA, TRHR, RALGAPA1, WRNIP1, IQCE, NDUFB4, DYNC1H1, DNA2, NRAP, ZFHX3, CCDC91, ANLN, CALN1, GATAD2A, DNAJC16, MTA3, DPEP1, ATP9A, PKHD1, NRIP1, BTD, SLC12A1, ALLC, PABPC4, SSBP3, RAPGEF4, COLGALT1, MYO3B, NGEF, MPRIP, KLF12, ZNF652, PACRG, CELSR1, CTTNBP2NL, YIPF4, MARCHF1, SPATA45, ST6GAL1, CCDC172, IQCH, ZBTB40, ADGRL2, CFAP61, CDH20, PIAS2, PLEKHG4B, BUD31, ZMAT4, TARDBP, ETFBKMT, PSMA8, SCUBE2, COA1, PNPLA7, CAMKMT, PCBP3, TSPAN8, RARS1, COL3A1, INO80, FRMD4B, ADCY9, SLC24A4, PHF20, HELZ, ADAM9, GABRB3, TCP11L2, SPATA3, ATXN7L1, LY96, EFR3A, ARF4, RAB30, SAMHD1, CHURC1-FNTB, A4GNT, SRPK2, MTMR14, LRMDA, AGO3, NFYC, TCF7L2, HEXD, NUF2, SYNC, ST7, MATK, KIFBP, CRLF3, GNAL, RBM47, EPX, KLB, CHD2, NRG1, NOL9, KIAA0753, TBC1D5, DNMBP, HLA-DRB1
Column: ncomms10286-s2.xlsx-Supplementary_Data_1-Unnamed_6
Caption: Supplementary Data 1Endogenous retrotransposon insertions in analyzed hiPSC and hESC lines identified by RC-seq

Paper: PMC4729875
